Gene lists read by software from the paper's tables and supplementary files (Rummagene). Names were converted to human gene symbols, whatever the organism studied; row order is not kept.

Genes (11): AQP3, AQP5, CCL2, GAPDH, ICAM1, IL6, KRT8, MUC1, SFTPB, SFTPC, SFTPD
Column: phy20003-e12288.pdf-3-Unnamed_0

Paper: PMC4393197
